Source: Rummagene, which extracts columns of genes from supplementary tables. Genes are given as human symbols even where the study used another organism, and not in the table's order.

Genes (5): CRYAB, ESR1, MAPK14, TP53, AKR1B1
Column: CMMM2022-5654120.nxml--Gene_name
Caption: System (Applied Biosystems, Foster City, CA, USA). The sequences of primers are listed in **Table 1**  Summary of PCR primer sequences used for RT-PCRAKR1B1Caspase-3MAPK14ESR1TP53CRYABβ-Actin

Paper: PMC9293494
